Paper: PMC9557132
Gene lists read by software from the paper's tables and supplementary files (Rummagene). Names were converted to human gene symbols, whatever the organism studied; row order is not kept.

Column: CLT2-12-e12202.nxml--Regulators
Caption: Table **1**  Regulator effects analysis based on consistency scoresC5, CCL5, CSF2, IL1A, IL1B, MTOR, OSCAR, RELA, SELPLG, TLR2, TLR7, TLR9, TNFSF14C5, COL18A1, IL1A, IL1B, MTOR, OSCAR, RELA, TNFSF14C5, IL1A, IL1B, MTOR, OSCAR, RELA, SELPLG, TGFB1, TLR7, TLR9, TNFCCL5, IL1B, MTOR, SELPLG, TNFIL18TNFIL1BC5IL1ACOL18A1TREM1
Genes (7): C5, COL18A1, IL18, IL1A, IL1B, TNF, TREM1
